Paper: PMC7206036
Source: Rummagene, which extracts columns of genes from supplementary tables. Genes are given as human symbols even where the study used another organism, and not in the table's order.

Column: 41419_2020_2504_MOESM21_ESM.docx-0-Table_5_Gene_and_function_of_the_PON2_cluster_of_gene
Caption: (E3UbL) or elements of complexes endowed with E3UbL activity (see references of Supplementary Table **5**)  Table S5
Genes (18): BIRC3, CD93, CPE, KIAA0408, LIN28B, LRRC19, MAP3K2, MGAT4A, NEXN, RAB40B, RNF11, ROBO1, RRM2B, SRPK2, TRIM33, TTC22, WDR36, WTAP

Column: 41419_2020_2504_MOESM23_ESM.docx-0-Table_7_Primers_and_position_of_oligos_on_mRNA_for_quantitative_real-time_PCR
Caption: Supermix (Bio-Rad), following the manufacturer’s instruction. The primers reported in Supplementary Tables 1 and **7**  Table S7
Genes (7): ACTB, BIRC3, GAPDH, RAB40B, RNF11, WDR36, WTAP
